Paper: PMC7233635
Source: Rummagene, which extracts columns of genes from supplementary tables. Genes are given as human symbols even where the study used another organism, and not in the table's order.

Column: ACTA-90-20.nxml--Gene
Caption: Familial atrial fibrillation is highly heterogeneous and can have autosomal dominant or recessive inheritance (**Table 5**)  Genes associated with various forms of atrial fibrillation, familial (ATFB)ATFB3ATFB4ATFB6ATFB7ATFB9ATFB10ATFB11ATFB12ATFB13ATFB14ATFB16ATFB17ATFB18ATFB15ATFB
Genes (30): GATA4, PITX2, KCNA5, NKX2-5, PRKAG2, KCNQ1, RYR2, SCN1B, GATA6, SCN4B, NPPA, NUP155, KCNJ2, SHOX2, SCN2B, KCNN3, SCN3B, KCNE1, KCND3, GJA5, GATA5, LMNA, TBX5, KCNH2, MYL4, KCNE2, SCN5A, PRRX1, ZFHX3, ABCC9

Column: ACTA-90-20.nxml--Disease
Genes (12): ABCC9, KCNQ1, GJA5, KCNA5, SCN1B, KCNJ2, NUP155, SCN4B, SCN3B, NPPA, KCNE2, SCN2B
